Source: Rummagene, which extracts columns of genes from supplementary tables. Genes are given as human symbols even where the study used another organism, and not in the table's order.

Genes (32): ABAT, ALDH5A1, DBH, DDC, GABRA1, GABRB1, GABRB2, GABRB3, GABRG2, GCH1, GLRA1, GLRB, GRIN1, GRIN2A, GRIN2B, GRIN2D, GRM1, GRM6, KCNC1, MAOA, PTS, QDPR, SCN1A, SCN2A, SCN8A, SLC18A2, SLC6A1, SLC6A3, SLC6A5, SLC6A9, SPR, TH
Column: v319.xml-Table_1-HGNC_gene_symbol

Paper: PMC11096052
